Paper: PMC7250579
Gene lists read by software from the paper's tables and supplementary files (Rummagene). Names were converted to human gene symbols, whatever the organism studied; row order is not kept.

Column: elife-52563-supp1.xlsx-sgRNAs-gene_name
Caption: All sgRNA sequences and primer sequences are listed in **Supplementary file 1**  List of sgRNA sequences, primer sequences and antibodies.Individual sheets contain sequences of sgRNAs, sequencing primers, qRT-PCR primers and antibody catalog and lot numbers
Genes (7): GATA2 GATA1 H1-5 H1-2 H1-4 H1-3 H1-1

Column: elife-52563-supp1.xlsx-primers_for_clone_sequencing-gene_name
Genes (5): H1-5 H1-1 H1-3 H1-4 H1-2

Column: elife-52563-fig1-data1.xlsx-Sheet1-gene_id
Caption: for PMA-induced NET formation (Fuchs et al., 2007; Metzler et al., 2011; Figure 1g, **Figure 1—source data 1**)  List of genes identified as hits in the CRISPR/Cas9 screen.The table shows gene ID and the fold representation of identified sgRNAs in PMA-treated versus untreated PLB-985. sgRNAS that were not identified in either sample are labelled as NA. The table also shows the median and mean values per gene and the percentage of overrepresented (at least two fold) sgRNAs
Genes (131): S100A9 ABI1 CRK HDGFL2 PTPRA RYBP PSMC4 RPS15 PFDN1 RBM39 TM9SF2 RENBP PGP LAP3 PLSCR1 WARS1 TPD52L2 ZNF638 TCERG1 MPO FYTTD1 SVIP MTCH1 BCAS3 NCF1 ARF5 SRPK1 NUDC SLC75A1 WDR91 HMGCL SERINC1 MCCC1 TRADD GSKIP ACAD8 LMAN2 ABRACL RAD23B HTRA2 DYRK1A AHSG ITGAM TRAPPC3 PSMC2 ZDHHC18 MAP2K3 COMMD9 PQBP1 SYNE3 LIPE VCP MBOAT7 SUB1 TAGLN2 DAXX SRRM1 IKBIP GAS7 NLRX1 PTPRE HRAS CDA IARS1 GNG10 SDR39U1 GYS1 IRF3 RNPEP GRIPAP1 HMGB2 FTO YIF1B SYNGR1 PPP1CB CYBB PAN3 RPL28 COMMD6 APOD FKBPL POLDIP3 CDC50A PNKP GCHFR H1-2 H1-4 GSTM2 ZC3H15 TUBA1B LILRA2 NCSTN CHKB RHOT2 VPS37C VTA1 NUP88 PARVG CAPNS1 RBM12 EXOC8 MIEN1 TLN1 CLC HCLS1 DBI RFC2 ALDH2 TMEM41B MARCKS TSC2 ALG11 PHB2 PSMD8 ELOC SLC4A1 SLC16A3 ARRB2 CALML5 PEX11B NDUFS8 USP19 CFD SRSF5 ABCB7 CRYL1 COPB2 TBC1D9B RGL2 CEBPD MMP9
